Paper: PMC7937947
Gene lists read by software from the paper's tables and supplementary files (Rummagene). Names were converted to human gene symbols, whatever the organism studied; row order is not kept.

Column: fendo-11-545339.nxml--Gene
Caption: in the majority of patients (10/19) screened, providing a diagnostic yield of 53% ( **Table 4**)  Molecular and protein descriptions regarding variants found in patients with CH due to DHTGDUOX2SLC26A4DUOXA2TPOPAX8SLC5A5
Genes (7): DUOX2, DUOXA2, PAX8, SLC26A4, SLC5A5, TG, TPO
